Gene lists read by software from the paper's tables and supplementary files (Rummagene). Names were converted to human gene symbols, whatever the organism studied; row order is not kept.

Genes (6): GAPDH, NRF1, TFAM, SIRT1, C2, MT-ATP6
Column: fnagi-16-1489214.nxml-Table_1-Primer

Paper: PMC11688332
